Paper: PMC10614701
Gene lists read by software from the paper's tables and supplementary files (Rummagene). Names were converted to human gene symbols, whatever the organism studied; row order is not kept.

Column: v1.xml-Table_1-GeneName
Genes (8): OPN3, OPN1LW, RRH, RGR, OPN4, OPN1SW, OPN1MW, OPN5
